Paper: PMC10749674
Source: Rummagene, which extracts columns of genes from supplementary tables. Genes are given as human symbols even where the study used another organism, and not in the table's order.

Column: scs-35-e52-s001.docx-0-Gene
Caption: SUPPLEMENTARY MATERIAL
Genes (12): CBL, CDK13, COL5A2, LIPI, MST1R, MYH8, NOTCH3, PTHLH, TGFBI, TMEM43, TSC2, ZFHX2
